Paper: PMC11648239
Gene lists read by software from the paper's tables and supplementary files (Rummagene). Names were converted to human gene symbols, whatever the organism studied; row order is not kept.

Column: mmc2.pdf-1-CYP2C29
Genes (13): AQP3, CIDEA, FABP3, GABRB2, GABRG1, GLDN, LRTM1, NTRK2, OTOP1, PNLIPRP1, RTL1, SERPINA12, SPTLC3
